Paper: PMC12674427
Gene lists read by software from the paper's tables and supplementary files (Rummagene). Names were converted to human gene symbols, whatever the organism studied; row order is not kept.

Column: LABT_35_2428402.nxml-Table_1-M91_19317
Genes (5): PRM1 ODF1 COX6B2 CYLC2 CYLC1

Column: LABT_A_2428402_SM2671.xlsx-219_memnranecommon_proteins-Gene_names
Genes (149): JAML FREM2 ITGB4 ENDOD1 CLCC1 FZD7 TPST2 EPHB6 LGR4 TSHR SHISA6 PAM TMEM132B DPEP3 PDZK1IP1 SUSD2 CRTAM UPK2 IL12RB1 MUC16 CPD FAT1 SEMA6D RET AGR3 LRP2 LRRC37A GRID1 SPPL2A CD86 CNTNAP2 NELL2 PCDH18 LRP1 CELSR3 UTS2B IHH ADGRA2 PTPRK GRIN1 CLGN ALCAM CNNM4 THSD7B TLL2 PLXND1 PCDH7 SIDT1 PLXNA2 GHR ESAM CD180 TLR10 NOTCH4 DDR2 ZPLD1 FAT2 TNFRSF19 FSHR PTGFRN FZD4 NOTCH1 CHRNB1 CANX TLR1 EPHA1 CDH23 SPACA1 IGSF3 ACP2 CDH16 SMO GFRAL HHLA2 SIGLEC1 FAM171B CD300LF LY75 FAM171A1 ITGB1 ADAM22 PDPN JCHAIN PI16 PDGFRA CA4 COL14A1 CD55 CNNM3 CDH7 PTPRF GXYLT2 SPINT4 CELSR1 ROR1 CALCR ADAMTS10 NETO1 PCDHAC2 MPZL1 NEO1 CHRDL1 HSPG2 ITGA2 IL17RE FRAS1 TINAGL1 BCAM FNDC1 LDLRAD3 LDLR IZUMO3 TWSG1 PLPP2 TNFRSF11A TMEM123 EDAR CST3 WNT1 ASTN1 LSAMP MLEC SLC8A2 MANSC1 GABRA3 CLCA4 MADCAM1 GLIPR1 DLK1 LRP8 GABRA5 ADGRE1 SPINT2 EPHA4 B4GALNT1 UGGT2 NXPE4 PCDH17 GPR179 IGSF1 FLT3 ADGRV1 MEGF8 C8B CYP2B6 IER3IP1 PKD1L3 FAM174B ISM1

Column: LABT_A_2428402_SM2670.xlsx-Mitochondria-Protein_nameSymbol
Genes (175): IDH3B NDUFS6 TOMM22 ROMO1 NDUFA10 MTHFD2 ATP5IF1 NDUFB4 SLC25A35 NDUFB5 PMPCA SDHA NDUFS7 TIMM50 SORD VDAC3 UQCR11 NDUFA6 NDUFS8 ABHD10 CPT1B UQCRC1 DNAJC11 ACOT9 COX5B ALDH2 NAXD FTMT MRPL16 COQ9 NDUFA2 TMEM11 NDUFB11 CLPP HADHB MT-CO2 NDUFA8 COX6B1 MMUT PDHX LETM1 ETFB ATP5F1D NDUFAB1 GOT2 ECHS1 SPATA19 NDUFS4 VDAC2 TMEM126A SLC25A4 GLUD1 NDUFA12 SLC25A6 TOMM40 ATP5PD ACADVL ATP5MG LETMD1 NDUFA7 AK3 UQCRC2 ACADM NDUFA9 SSBP1 NDUFV2 MT-ND4 CISD1 TIMM13 NDUFA11 MT-ND2 UQCR10 CBR4 COX6C SYNJ2BP ATP5ME UQCRB IDH3G MT-ATP8 NDUFB1 PDPR GRPEL1 ATP5F1C KGD4 LONP1 UQCRFS1 IDH3A NDUFB7 NDUFS3 ATP5PO MT-CO1 NDUFV1 SAMM50 MAOA TFAM PHB2 BDH1 SOD2 UQCRQ HIBADH SDHB MRPL52 OAT ATP5MC2 PCCB ATP5MF NDUFB6 ACADS SUCLA2 NDUFB3 AFG3L2 SHMT2 AASS PC HSD17B10 MDH2 TRAP1 COX11 NDUFA5 PDHA1 PDP1 OPA3 NDUFS2 SIRT5 PDHB NDUFS1 PDK3 ACAA2 DMAC2L CYCS NDUFB8 BCS1L NAXE ATP5F1E IDH2 VDAC1 SARS2 SUCLG2 LACTB GADD45GIP1 SCO1 TXNRD2 HAGH ETFA HTRA2 COX6B2 DLAT CYC1 NDUFS5 COX7C GCSH NDUFA13 MTX1 ATP5PF UQCRH GPD2 CPT2 TIMM21 HSPE1 NDUFB9 MT-ND3 OGDH REXO2 NDUFB10 COX7A2L TMEM14C HSPA9 SUCLG1 NDUFA3 SLC25A22 SLC25A11 ACO2 NNT COX5A APOO

Column: LABT_A_2428402_SM2670.xlsx-Mitochondria-Gene_names
Genes (130): PC CPT2 NDUFS5 COX5B NDUFS4 NDUFAB1 UQCRH GRPEL1 NDUFS3 GCSH NDUFB5 NDUFA8 OAT ACO2 TMEM126A HADHB PRDX5 UQCRC1 SLC25A35 IDH3A TMEM14C GOT2 AFG3L2 ACADM CYC1 PDPR NNT SIRT5 PDHB GPD2 FTMT NDUFB6 PCCB NDUFA6 NDUFB7 VDAC2 MAOA HTRA2 ROMO1 COX6C CBR4 NDUFA5 DNAJC11 NDUFV2 MTX1 NDUFA9 SOD2 ETFB NDUFA2 PDK3 OPA3 PMPCA NDUFA11 GPX4 UQCRC2 LACTB ALDH2 COX11 IDH2 ABHD10 NDUFS1 COQ9 TOMM22 ATP5PO CPT1B COX5A NDUFB4 DLAT COX6B2 REXO2 MTHFD2 NDUFV1 VDAC1 LONP1 MRPL16 VDAC3 NDUFA3 NDUFB1 UQCR10 ACADS ACAA2 TOMM40 HAGH CLPP MRPL52 PDHA1 NDUFS2 IDH3B IDH3G NDUFS7 SORD UQCRQ GADD45GIP1 ETFA NDUFS8 HIBADH HSPE1 NDUFA12 SAMM50 UQCRFS1 NDUFA10 NDUFB11 SUCLA2 LETM1 TMEM11 NDUFS6 BCS1L TFAM SUCLG2 SHMT2 NDUFB3 HSPA9 SDHA COX7A2L MDH2 OGDH UQCRB SDHB SSBP1 TIMM13 SPATA19 AK2 PHB2 SUCLG1 ACOT9 LETMD1 AASS ECHS1 NDUFB10 NDUFB8

Column: LABT_A_2428402_SM2670.xlsx-Nucleus-Protein_nameSymbol
Genes (159): NONO IPO5 CTNNB1 H2AZ1 SOD1 H2BC15 NSMCE2 ZBTB18 PPP1CA SHOX2 RBMS2 ZNF326 SNRPG ACTB PPP1R7 OGDH SFPQ SUB1 VSX2 LHX6 ELOC FABP5 PSMB4 MACROH2A1 ELOA TADA3 YBX1 PABPN1 EEF1A1 CLU ERF SLX1A HOXC13 PSMA4 MIS18A HMGB3 CAND1 PSMB7 PARG POLR2E TRIM45 EIF6 H2AC20 MLF1 ACTN4 TAF7L SIRT5 CFAP299 RAN ACTL7A HINT1 TPP2 U2AF2 HNRNPF TRIM11 DPH3 BARHL2 PCBP1 ZSCAN25 PSMB3 CSNK1A1 SPMIP6 PSMG2 BEX3 NAA40 EEF2 MYG1 NUP93 VGLL2 ZRANB2 AAMDC ATRX PLCZ1 SNAPC5 ALDH7A1 PSMB2 ZFY E2F2 HNRNPD BANF1 BRMS1 TEAD4 PSMB1 NPM1 BANF2 RNPS1 PSMC2 DYNLL1 PFN3 PHB2 ADPRS HSPB9 SRSF2 CFL1 RPS27A DNASE1L3 SPMIP9 PSMA3 HDAC11 MYT1L MRTO4 PARK7 PSMA7 NUCLEOLIN PPIL4 PPP1CB HSPA8 ZWINT HMGB4 RPS3A EIF5A TSN ISOC2 LSM7 HSPB1 MDM2 PSMB5 SNRPN PSMB6 PPIA GADD45GIP1 LYPLA1 SHMT2 SFN H1-3 HSPA9 PRM1 MYCBP PSMA1 VIM VSX1 PPP2R1A HOXA5 PRKACA PSMA6 YWHAE HSP90AB1 NDUFA13 ALYREF CCIN TMEM120B PSMA2 SF3B1 NEIL2 MNS1 HNRNPA2B1 HMGB2 RBPJL SNRPD1 NOTCH3 SNRPD3 SNX10 PSMC4 RPS3 HNRNPA3 PSMA5 HIKESHI NSFL1C SRSF3

Column: LABT_A_2428402_SM2670.xlsx-Nucleus-Gene_names
Genes (125): SNRPD1 CFL1 U2AF2 RPS3A POLR2E PPP1CA PSMA4 ZWINT PPIA PSMC2 PSMC4 CLU EEF2 TRIM45 RBM8A MIS18A PHB2 SNAPC5 ZRANB2 VGLL2 MYT1L ERF SF3B1 LYPLA1 VIM PSMB6 PPP2R1A PSMB3 LSM7 SNX10 RAN RPS3 PARG LHX6 HOXC13 SFN ZNF326 SOD1 SNRPG NUCLEOLIN EIF5A PSMA5 PSMA3 NONO SHOX2 PPIL4 SIRT5 E2F2 SFPQ MNS1 TAF7L BARHL2 PSMB7 PSMA6 PSMA2 DNASE1L3 ACTN4 ATRX MRTO4 MLF1 PFN3 ACTB NAA40 SNRPD3 NPM1 PLCZ1 ZFY IPO5 SUB1 HIKESHI PSMG2 TSN FABP5 HSPA9 NOTCH3 PPP1CB PSMB2 PSMB4 RNPS1 NEIL2 H1-3 PCBP1 HNRNPA3 MYG1 TMEM120B CTNNB1 PSMA1 CCIN HNRNPD HMGB4 PRKACA CFAP299 ZSCAN25 SHMT2 RBPJL GADD45GIP1 VSX2 HMGB3 MACROH2A1 AAMDC CSNK1A1 TEAD4 HOXA5 HDAC11 OGDH H2BC15 NSFL1C PSMB1 ALDH7A1 RBMS2 H2AC20 SNRPN CAND1 ACTL7A ISOC2 TPP2 MDM2 NUP93 TRIM11 HSPB9 BRMS1 PSMA7 PSMB5 YWHAE PARK7

Column: LABT_A_2428402_SM2670.xlsx-Lysosome-Protein_nameSymbol
Genes (15): ARL8B ARSA GGH CTSF BORCS5 RNASE6 PLBD2 CPQ SPPL2A TMEM150C ASAH1 LAMP2 VTI1B PRCP RRAGB

Column: LABT_A_2428402_SM2670.xlsx-Lysosome-Gene_names
Genes (14): VTI1B GGH LAMP2 CTSF PLBD2 ARL8B TMEM150C BORCS5 PRCP SPPL2A ASAH1 RRAGB CPQ ARSA

Column: LABT_A_2428402_SM2670.xlsx-Golgi_body-Protein_nameSymbol
Genes (29): CD14 CPQ NUCB1 CLU RAB1B CDC50A SORL1 ZFPL1 VAMP4 SPESP1 SLC35A2 GDI1 APOO RAB8A TRAPPC4 RAB14 TRAPPC5 ARL1 GAL3ST3 ST8SIA1 GOLT1B RAB6B NSFL1C CALU TMED9 FAM174B DYNLT1 NMNAT2 ACTL7A

Column: LABT_A_2428402_SM2670.xlsx-Golgi_body-Gene_names
Genes (25): ZFPL1 RAB8A TMED9 TRAPPC4 ACTL7A RAB6B CDC50A RAB1B CD14 GAL3ST3 NUCB1 CALU SORL1 SPESP1 VAMP4 FAM174B CLU TRAPPC5 RAB14 GOLT1B SLC35A2 NMNAT2 CPQ NSFL1C ARL1

Column: LABT_A_2428402_SM2670.xlsx-Cytoplasm-Protein_nameSymbol
Genes (288): CYLC2 PCBP1 PSMB3 RAB11B CD300LG RAB8B PSMB7 TSSK1B DRC1 TPP2 PSMA2 AKR1B1 S100A9 RPL8 COPS5 ASRGL1 PSMC1 NSFL1C CFAP126 FABP3 PTGR2 KRT27 CRABP1 MSI1 DNAL1 HINT1 SPESP1 HSP90AB1 TEKT3 ACTA1 SEPTIN10 HMGB2 SPMIP9 IMPA1 GDE1 PFN3 ODF2 VIM DTX4 DRC2 FABP5 DZIP1 CCDC39 ACP1 DYNLL1 AP2S1 TEKT2 DPH3 CNDP2 GK PEBP1 SFN CFAP299 PPP2R1A RPS23 STOML2 DNAI7 CLU CYB561 ALDH9A1 PDE6D NMNAT2 PSMA3 DCTN2 CLTC PHB2 PSMA5 CA2 TRIM45 PSMB5 EIF4H TH TPPP2 RPS27A PARVA BEX3 PLCZ1 TRIM11 LAP3 MRTO4 ALYREF HSPB9 S100A8 MPI CCT6B RAB5C KCNAB2 HNRNPA2B1 CCT8 KLHL21 ACTL7A PSMC5 CPPED1 SPACA1 SNRPG EPPK1 RSPH9 YBX1 BANF1 HK1 RNPS1 HSPA8 FDPS RPS9 EZR PSMB6 CCIN DNAL4 PSMA4 S100A12 YWHAE AK1 RPS7 EIF5A PAM PARK7 PABPN1 GDI1 CCT4 PPP1CB XDH LNPK RAB4A RPS3A UCHL1 PRXL2B GPI ACTL7B CIMAP1A DLD ODAD3 ISYNA1 VCP TUBA8 RPS26 BLVRB RAB1B TUBA1C ACRBP GUCY1A2 SIRT5 RPS3 PSMA1 LTF SHMT2 DRC7 RALA RAB29 PSMC2 SERP1 TUBB4B DYNLT1 TALDO1 RSPH3 AAMDC RPS21 SNRPD1 PPP1CA TUBB2A RAB4B HMGB3 SRSF3 GDI2 GOT1 PSMA7 MDM2 ACTL9 PITPNA PARG PFKP EEF2 SYNJ2BP YWHAZ CCT6A ADPRS UCHL3 ESD PRDX1 RHOA BORCS5 NSF MLF1 BRMS1 PENK CYLC1 RAB8A DYNLL2 RNASE6 PGM1 HSPB1 ATP6V1A ACTN4 BANF2 FHIT AKAP3 CCT7 DRC9 SORL1 GLIPR1L1 ISOC2 RPL18 BHMT PSMB2 NUCLEOLIN PRXL2A RAB6B SOD1 HAGH SPEM1 SNX10 ARL1 IPO5 DNPEP GLYCTK RNF182 PRKACA GK2 HSPA4 DNAJB4 MMUT IQCF1 ALMS1 TXNRD1 CTNNB1 HNRNPD MAOA NUCB1 SPATA18 PSMC6 VTI1B CEP44 G3BP1 PSMB1 KRIT1 RAN PRKAR2A LYPLA1 DRC10 DYNLRB2 RRAGB ACTB RABEPK NPM1 EEF1A1 MDH1 CYB5A EIF6 CKB SPMIP6 KRT17 ACTRT2 FASN SEPTIN7 PPIA AHCY HIKESHI RAC1 DRC4 CCT3 ARL8B YWHAQ DSP ECHDC1 CHMP3 PSMB4 HSPA2 LDHB CSNK1A1 SPACA4 TSN SLC35A1 TRAF1 MYCBP NEFL CDC50A AHSP PSMA6 CACNB3 CCT2 CFL1 CAPZB RALB ALDH7A1 GSTT2 PSMC4 FSCN3 CAND1 RAB14

Column: LABT_A_2428402_SM2670.xlsx-Cytoplasm-Gene_names
Genes (229): HSPA4 TSN ODAD3 NPM1 PRDX1 CEP44 SIRT5 YWHAQ PSMB5 FDPS CIMAP1A SNX10 TUBA8 TRIM45 RAC1 CCIN RABEPK GK CTNNB1 RPS23 VCP LDHB CA2 SPACA4 UCHL3 BLVRB RAB14 HIKESHI XDH SORL1 ACTL7B CLTC DLD PSMA2 DNPEP CRABP1 SPEM1 MSI1 DNAL4 BHMT GOT1 EIF4H CCDC39 RALA MRTO4 AAMDC PSMB4 LAP3 DTX4 GPX4 PSMC6 EIF5A PLCZ1 EPPK1 CCT4 FABP3 SOD1 G3BP1 PENK PSMB3 TUBA1C RAB4B MDM2 RPL8 SNRPG GLIPR1L1 CCT8 FASN ACRBP SLC35A1 RNPS1 ACP1 NUCB1 PSMB1 DNAL1 IPO5 TPP2 PITPNA RPS7 PSMC4 CKB RAB11B PSMA4 PRKACA YWHAB PHB2 PARK7 PSMB2 PDE6D PSMA6 KRT27 NMNAT2 PSMC2 TPPP2 STOML2 MAOA PAM LNPK PPP1CA RAB4A TH KCNAB2 IQCF1 VTI1B ODF2 RAB1B RPS3A RBM8A SFN CCT3 NSFL1C ALMS1 PPP1CB RSPH9 PSMA7 DSP CYB561 SPESP1 PFKP RPS9 ECHDC1 CNDP2 PGM1 CCT6A PSMB7 PSMC1 COPS5 PSMA1 SHMT2 GK2 PPP2R1A BRMS1 ACTRT2 CCT7 SPATA18 VIM RPS21 ACTL7A PRKAR2A FSCN3 PSMB6 LYPLA1 PRDX5 RAB29 RPL18 HMGB3 ACTN4 SPACA1 CAND1 RPS3 RRAGB TRIM11 CACNB3 CSNK1A1 TUBB2A S100A9 CFL1 GUCY1A2 HK1 RALB UCHL1 FHIT FABP5 CCT6B AP2S1 GSTT2 PSMA3 RAB6B PARG DCTN2 PSMC5 NSF HAGH CCT2 RNF182 AKR1B1 KRT17 HSPB9 ISOC2 BORCS5 ALDH9A1 DYNLL2 HNRNPD ARL8B DNAJB4 TRAF1 TXNRD1 DZIP1 ALDH7A1 PCBP1 ACTB ARL1 AK1 TEKT2 ESD RAB8A PSMA5 EEF2 AHCY YWHAE S100A8 PARVA SNRPD1 CFAP299 RPS26 MDH1 ASRGL1 YWHAZ LTF GPI RAB8B PPIA TALDO1 CLU DRC4 GLYCTK SERP1 NUCLEOLIN RAN PFN3 PTGR2 KLHL21 MPI RAB5C CAPZB NEFL DRC9 CDC50A MLF1

Column: LABT_A_2428402_SM2670.xlsx-Cell_membrane-Protein_nameSymbol
Genes (346): CTNNB1 GOLT1B HADHB MT-ND4 MPZL3 ZFPL1 TMEM135 VDAC2 SYNGR4 LYPD4 TMCO6 TMBIM4 TMEM39A PRKACA TLCD3A TMEM144 SLC25A35 NDUFA2 NDUFS4 EZR BAMBI LRP2 MT-CO2 CDC42EP3 AGPAT5 TMED9 RAB8B STX7 UQCRC1 GNAO1 RAB8A RABEPK G6PC3 HSP90AB1 NDUFB1 LIN7A TMEM205 PDZK1IP1 ELOVL6 ACADVL PMPCA RAB14 ELAPOR2 SLC25A22 RAB6B GOT2 RAB1B PARVA CLU BCS1L RAB29 UQCRB S100A9 KCNAB2 CYCS ATP5PO DMAC2L TMEM65 HTR1B TIMM50 P4HB PLPP2 SLC35A2 NNT TMEM190 SORD SLC25A12 REXO2 SLC35D2 SDHB ATP1B3 ABHD16A TMEM11 DPY19L2 PAM S100A12 SHMT2 NDUFA3 VAPB TMPRSS11A RNF182 CD200R1 RAB5C MT-CO1 TMEM41A UQCRQ MT-ND5 PRKAR1A NDUFV2 TAPT1 SLC25A46 BTN1A1 ERBB4 PDE6D PHB2 TMEM53 DCTN2 TMEM161A ATP5PF NUP93 GLIPR1L1 SCO1 TMEM94 TEKT3 NDUFB5 DERL3 NDUFA13 MPZL1 PPP2R1A ATP5MF PERP NOTCH3 SLC25A4 GHITM ATP5MC2 ATP5MG FAM174B MT-ND3 VKORC1 SPCS3 BANF1 SLC2A3 FAM162A RAB18 UCHL1 NDUFB4 TRAP1 SERPINA5 SERP1 PIGR SLC25A13 CD300LG COX5B RHOA PARK7 HSPA8 ARL8B UPK2 DNAJB4 NDUFA7 PRKAR1B KCNK12 SLC25A10 ATP2A2 GK2 EFNB1 OPA1 RALB LETM1 RAC1 MAOA NDUFA6 ROMO1 LRP1B IGFLR1 VTI1B CALU NDUFS1 CHMP3 ATP1A1 BCAP29 NDUFS6 STOML2 EEF1A1 ATP5ME NAPA SORL1 ATP5F1A A3GALT2 NAPG VIM VLDLR ATP6V0C SYPL1 CLTC TENM2 ANXA2 TSPAN13 MLEC ATP5F1E DNAJC11 KRT1 AP2S1 CDC50A SLC25A20 MFGE8 COX7C CLDN3 MGST3 CFL1 PON2 ATP5F1C NDUFB3 RAB4A TOMM22 SLC25A1 NTRK2 ADIPOR2 RHBDL2 SAMM50 ADAM2 COX6C UQCR11 VKORC1L1 NDUFV1 TENM3 TMEM150C TRAPPC4 VDAC1 TMCO2 CPT1B MT-ATP8 NDUFS3 TEX29 SLC25A5 RAB11B NDUFA8 CPT2 COX5A NDUFB11 SPPL2A BSG FFAR2 MT-ND2 SLC25A11 PLPPR2 SLC10A5 SLC25A32 ARL1 ATP6V1B2 NUCB1 NDUFA5 TECR RALA LAMP2 SPARC ATP1A4 ST8SIA1 SPATA31F3 TSPAN8 SPCS2 SPEM2 ATP5F1D TMEM126A CD14 CYB5A TMEM214 SLC25A6 NDUFS5 TMEM202 TMEM160 TOMM40 SPA17 BDH1 CYB561 HTRA2 SPATA18 RPS3 LNPK BORCS5 KCNN3 AFG3L2 UQCRFS1 TYROBP NDUFA11 LYPLA1 GK MICOS13 EIF5A SLC39A8 VAPA VAMP4 SLC35F2 NDUFB8 LRP1 OR13H1 APOO LETMD1 UQCRH SEC61A2 AQP7 TMEM14C VDAC3 MPC2 EPHA1 SLC15A5 CYRIA NDUFB7 S100A8 SDHA IER3IP1 SPCS1 COX6B2 SPATA19 IMMT CYC1 PRKAR2A KRIT1 MS4A13 MTCH2 NMNAT2 JAGN1 XKRX SNX10 HK1 KCNK10 RAB4B TMEM38B SDC2 GNPAT MPDU1 GDE1 NDUFB6 IZUMO3 NDUFA12 SEC11A CCKAR SPACA4 SPEM1 SLC67A1 PKD2L2 TIMM21 GAL3ST3 MT-ATP6 CYB5R1 COX11 RETREG1 MTX1 NDUFB9 COX7A2L SPACA1 TMEM143 TIMM13 CISD1 TMEM120B UQCRC2 NDUFB10 ATP5PD NALF1 COX6B1 GDI2 NDUFS2 UQCR10 SYNJ2BP CFAP126 SLC25A31

Column: LABT_A_2428402_SM2670.xlsx-Cell_membrane-Gene_names
Genes (281): NDUFB5 SORL1 TMED9 UQCRQ CYC1 TMEM41A NDUFB11 KCNK10 FFAR2 NDUFS2 KCNAB2 TMEM135 LETM1 SLC35D2 UQCRC1 BSG SPATA31F3 EIF5A TRAPPC4 SLC25A35 RAB8B TENM3 ADIPOR2 S100A8 RAB6B VDAC2 TMCO2 KCNN3 COX6B2 PON2 SPPL2A S100A9 SYPL1 HK1 RETREG1 COX11 NMNAT2 NDUFA11 OPA1 GK SNX10 NDUFB4 SLC15A5 SLC39A8 DPY19L2 RHBDL2 TMEM190 CCKAR CALU MAOA SLC25A12 KCNK12 MS4A13 SLC35F2 NDUFS3 TMEM205 AP2S1 SLC10A5 PDZK1IP1 PRKACA VDAC1 SERPINA5 TMEM65 PRKAR1B CPT2 TMEM94 SLC67A1 RABEPK TMEM144 TMEM126A VAPA RALB BAMBI GAL3ST3 SLC25A10 SLC25A13 LIN7A COX5B ATP5F1A RPS3 PARVA IZUMO3 TMEM14C MT-ATP6 TIMM21 CDC50A UQCRC2 LAMP2 NDUFS5 SPACA1 SEC61A2 ATP1A1 SPCS3 PDE6D BCAP29 RAB4A MPC2 TMCO6 NDUFA3 VTI1B BCS1L PAM ARL1 TLCD3A CYB5R1 TOMM40 PMPCA NDUFB8 SDC2 ATP2A2 ATP1A4 CD14 GOT2 AFG3L2 TYROBP EPHA1 SORD SPA17 ADAM2 ATP5PO RAB11B KRT1 NDUFB7 MICOS13 SLC25A1 CDC42EP3 LRP1B NDUFA5 SPATA19 NDUFA8 SLC25A31 LRP2 MPZL3 NDUFV1 CLTC AK2 DERL3 NOTCH3 COX7A2L OR13H1 PKD2L2 CTNNB1 ERBB4 FAM174B TAPT1 MPDU1 NUCB1 TMEM38B PRKAR1A TMPRSS11A HTR1B SYNGR4 TMEM39A HADHB VKORC1 MT-ND5 VKORC1L1 MPZL1 SLC25A46 STX7 GHITM TSPAN8 TMEM143 RAB4B SDHB SLC25A20 SPEM1 CYB561 ELAPOR2 STOML2 AGPAT5 NDUFA6 SHMT2 NUP93 TMEM53 REXO2 IMMT RAB1B TMBIM4 IER3IP1 LRP1 CPT1B ARL8B DNAJB4 RNF182 SPEM2 VIM NDUFV2 GNPAT MTX1 SPCS2 GLIPR1L1 SPCS1 SDHA UQCRFS1 GK2 VAMP4 NDUFB10 NDUFB1 NDUFS1 NDUFA2 RAC1 PRKAR2A TMEM120B SLC35A2 NDUFS6 DNAJC11 RAB18 UCHL1 SLC25A5 MLEC BORCS5 CFL1 JAGN1 MGST3 CLDN3 PARK7 DCTN2 CLU VDAC3 UQCR10 UQCRH MFGE8 TMEM214 NALF1 TMEM150C ZFPL1 LETMD1 PERP SPATA18 RAB14 G6PC3 UQCRB NDUFB3 ROMO1 GNAO1 RAB29 ATP1B3 GOLT1B NDUFB6 VLDLR TENM2 RALA TMEM160 SPACA4 TMEM202 VAPB ITGB1 TIMM13 SPARC RAB8A TSPAN13 PPP2R1A LNPK RAB5C NDUFS4 PIGR AQP7 ELOVL6 NTRK2 UPK2 PLPP2 SAMM50 NDUFA12 SERP1 PHB2 COX6C TEX29 TOMM22 NNT EFNB1 TMEM11 LYPLA1 SLC25A32 COX5A LYPD4 A3GALT2 XKRX TMEM161A HTRA2 MTCH2

Column: LABT_A_2428402_SM2670.xlsx-Acrosome-Protein_nameSymbol
Genes (31): CFAP91 TMEM190 TEKT3 TMEM205 DLD ADAM21 SPACA1 ZPBP2 TSSK1B SPACA9 GLIPR1L1 TMCO2 SERPINA5 SPACA4 ADAM32 CFTR CABYR ADAM2 TMEM9B ACE SLC26A8 SLC26A3 AKAP3 SPESP1 NAXE SPACA3 ROPN1 ACRBP ACTL7A IQCF1 PRKACA

Column: LABT_A_2428402_SM2670.xlsx-Acrosome-Gene_names
Genes (26): ZPBP2 SPACA4 TMEM205 DLD PRKACA ACE SPACA1 IQCF1 TMEM190 SLC26A8 SPACA3 SPACA9 CABYR TMEM9B ACTL7A SLC26A3 ADAM2 GLIPR1L1 CFAP91 ADAM32 SERPINA5 ADAM21 TMCO2 SPESP1 ACRBP ROPN1

Column: LABT_A_2428402_SM2670.xlsx-Microsome-Protein_nameSymbol
Genes (8): HSPA13 SEC11A SPCS3 SPCS2 CYB5A CLU MGST3 SPCS1

Column: LABT_A_2428402_SM2670.xlsx-Microsome-Gene_names
Genes (5): CLU SPCS3 SPCS2 MGST3 SPCS1

Column: LABT_A_2428402_SM2670.xlsx-Peroxisome-Gene_names
Genes (5): XDH PEX1 GNPAT PRDX5 HSDL2

Column: LABT_A_2428402_SM2670.xlsx-Endoplasmic_reticulum-Protein_nameSymbol
Genes (104): DNAJC3 SERP1 TRAPPC5 CNPY3 TMED9 RPL18 RPS21 HSP90B1 STX5 SRP54 ATP2A2 RPS26 EBPL STT3A MGST3 MLEC TMEM214 PPIB NPC2 PNPLA7 PNPLA6 HACE1 UCHL1 P4HB HADHB PIGO ARSA HSPA5 PARK7 CLU CALU CRELD2 SPCS1 IER3IP1 PRKCSH BCAP29 HSPA13 NFE2L1 LSS FKBP9 ATP8A1 SPCS3 RTN3 GLUD1 JPH3 SNX10 RPN1 VKORC1L1 TLR7 SPCS2 VKORC1 FKBP10 ASPH CYP2E1 TXNDC11 EXTL3 PDIA6 PDIA3 P4HA3 CYB5A ITPR2 RAB6B VAPB JAGN1 NRROS UGGT2 TECR SERAC1 CYB5R3 APOO UPK2 REEP6 RAB1B CALR PKD2 DNASE1L1 POMGNT2 TMEM39A RPS23 SUMF2 TXNDC12 SEC61A2 FAM193B LNPK AGPAT3 PIGZ EXT2 AGPAT5 SEC11A LYPLA1 DHRS7B DNAJC10 SLC9A1 VAPA SORL1 TMEM38B CFTR CERCAM TRAPPC4 CERT1 CPQ EIF5A G6PC3 KDR

Column: LABT_A_2428402_SM2670.xlsx-Endoplasmic_reticulum-Gene_names
Genes (83): RPS21 AGPAT3 RPL18 BCAP29 VAPA IER3IP1 TRAPPC4 VKORC1 ITPR2 RAB1B CERT1 CRELD2 PIGZ SERP1 TMED9 NPC2 ERGIC3 PIGO HACE1 SPCS1 EBPL TRAPPC5 STX5 HADHB PDIA6 TMEM214 RTN3 SPCS2 UCHL1 STT3A JPH3 CPQ VKORC1L1 SUMF2 TMEM38B P4HA3 DNAJC10 PNPLA6 RPN1 CNPY3 CALU JAGN1 UGGT2 RAB6B DNASE1L1 ARSA SEC61A2 RPS23 UPK2 PRKCSH SRP54 EXT2 LYPLA1 CLU REEP6 VAPB FAM193B ASPH TLR7 TXNDC12 G6PC3 LSS RPS26 ATP2A2 EIF5A KDR SORL1 PARK7 TMEM39A SNX10 MLEC LNPK FKBP10 PPIB SERAC1 TXNDC11 AGPAT5 EXTL3 ATP8A1 PNPLA7 MGST3 FKBP9 SPCS3

Column: LABT_A_2428402_SM2670.xlsx-Flagella-Protein_nameSymbol
Genes (41): ROPN1L TEKT2 CCT4 CFAP126 RSPH3 SEPTIN7 TEKT5 ENKUR TUBA8 CTNNB1 CCDC39 TPPP2 RSPH9 ARMH1 SLC35A1 DNAI7 ODAD3 DRC4 SORD CCT8 PRMT2IP ARMC3 TUBA1C DRC2 MLF1 DRC7 PACRG PDE6D CSNK1A1 CCDC136 CAND1 ODF2 SPEF2 FSCB DRC1 DRC9 TSSK1B DNAL4 CFAP44 DNAL1 GNAT2

Column: LABT_A_2428402_SM2670.xlsx-Flagella-Gene_names
Genes (33): SLC35A1 DRC9 TUBA8 DRC4 ARMC3 CCDC39 TPPP2 TUBA1C MLF1 SORD ODAD3 CFAP44 TEKT2 DNAL4 TEKT5 DNAL1 CCT8 ROPN1L PACRG CAND1 ARMH1 CCDC136 CCT4 PDE6D ENKUR CSNK1A1 GNAT2 ODF2 RSPH9 PRMT2IP FSCB CTNNB1 SPEF2

Column: LABT_A_2428402_SM2670.xlsx-Cell_junction-Protein_nameSymbol
Genes (10): FABP5 ACTN4 CTNNB1 ARL8B CLDN3 LIN7A TRAPPC4 CDH15 ALYREF KRIT1

Column: LABT_A_2428402_SM2670.xlsx-Cell_junction-Gene_names
Genes (10): ACTN4 RBM8A CDH15 TRAPPC4 CTNNB1 LIN7A FABP5 CLDN3 ARL8B ITGB1

Column: LABT_A_2428402_SM2670.xlsx-Axoneme-Protein_nameSymbol
Genes (29): TEKT5 SPAG17 DNAH1 SPAG4 ODAD3 CFAP44 DRC1 RSPH1 DNAL1 RSPH9 FSIP2 TEKT2 DRC7 DRC2 SEPTIN7 RP1 TTLL5 SPAG8 RSPH3 DNAL4 LRGUK DRC10 SLC35A1 CFAP157 DRC9 CFAP65 DRC4 CCDC39 SPAG6

Column: LABT_A_2428402_SM2670.xlsx-Axoneme-Gene_names
Genes (23): DNAL4 CFAP44 TEKT5 SPAG8 DNAH1 LRGUK FSIP2 CCDC39 DNAL1 ODAD3 RSPH9 TEKT2 SLC35A1 RP1 DRC9 TTLL5 RSPH1 CFAP65 SPAG17 SPAG4 CFAP157 DRC4 SPAG6

Column: LABT_A_2428402_SM2670.xlsx-Cytoskeleton-Protein_nameSymbol
Genes (79): PFN3 CAPZB HSPA2 S100A12 SPTAN1 PARVA VIM SNX10 DNAL4 RAB8A DRC7 FSCN3 ACTL9 DRC2 CYLC1 TEKT2 S100A8 CTNNB1 DYNLT1 NPM1 ALMS1 EZR CFAP126 TUBB4B CYLC2 RSPH9 CCDC39 NEFL S100A9 SPMIP6 SPTBN2 ACTN4 CLTC DRC10 DYNLL1 ODF2 ACTB PDE6D DRC4 TUBA8 SLC35A1 KRIT1 ACTRT2 TUBB2A EPPK1 DCTN2 ACTA1 CCT8 RSPH3 IQANK1 DYNLL2 RPS3 ANKFY1 CCT4 SEPTIN7 DNAL1 DSP ACTL7A RPS7 KLHL21 DRC1 DRC9 TUBA1C MLF1 CAMSAP2 CCIN HSPB1 DYNLRB2 CSNK1A1 CFL1 ACTL7B DZIP1 SEPTIN10 STOML2 CEP44 ARL8B NSFL1C RHOA ODAD3

Column: LABT_A_2428402_SM2670.xlsx-Cytoskeleton-Gene_names
Genes (56): NEFL RPS7 CCIN DZIP1 SLC35A1 IQANK1 KLHL21 S100A9 TUBA8 SPTBN2 ODAD3 PDE6D ACTB CFL1 RPS3 STOML2 DNAL4 SNX10 SPTAN1 FSCN3 EPPK1 CTNNB1 PFN3 CEP44 MLF1 TUBA1C CAMSAP2 CSNK1A1 TUBB2A ACTRT2 ARL8B S100A8 NSFL1C DSP TEKT2 CCT8 ACTL7A ANKFY1 ACTL7B DNAL1 RSPH9 VIM CCT4 NPM1 CCDC39 CLTC DRC4 CAPZB DYNLL2 PARVA ACTN4 DRC9 ALMS1 DCTN2 ODF2 RAB8A

Column: LABT_A_2428402_SM2670.xlsx-Extracellular-Protein_nameSymbol
Genes (79): TFPI2 SPARC YBX1 IGFBP2 PIP UTS2B PTH2 NUCB1 RETN CALU CST3 PIGR F10 FBN1 FBN2 VIP UCN3 PPIA GGH RARRES2 S100A12 APOA2 CRH CD14 S100A8 SORD TWSG1 SPON1 HNRNPA2B1 ALB TIMP2 XDH XCL1 GPI APOO FABP5 MSMB CLU LTF TTR ASAH1 HSP90AB1 ANXA2 RNASE6 ZPBP TFPI IL37 P4HB IL2 CSN1S1 SPACA3 SORL1 GPX3 RNASE11 GDF6 RNASE1 PENK FBN3 ZPBP2 IGFBP5 A1BG NPPC NAXE IL17D HAPLN1 AHSG SERPINA5 LCN12 AFM LYZL1 SFN SPACA5 S100A9 SPATA20 BTN1A1 CA6 PRXL2A TGFB1 HMGB2

Column: LABT_A_2428402_SM2670.xlsx-Extracellular-Gene_names
Genes (59): FABP5 NUCB1 PTH2 MSMB SFN VIP PPIA SERPINA5 AFM AHSG PIGR F10 CRH GPI CST3 UTS2B S100A8 ZPBP2 TGFB1 SPARC ZPBP IL17D NPPC TFPI2 LYZL1 RNASE11 SORD IGFBP5 IL37 SPACA3 XDH XCL1 TWSG1 FBN3 PENK SPATA20 GPX3 FBN2 CSN1S1 SORL1 TFPI LCN12 PIP S100A9 APOA2 CD14 ALB TTR LTF ASAH1 CLU CA6 CALU A1BG RARRES2 TIMP2 FBN1 IGFBP2 GGH

Column: LABT_A_2428402_SM2670.xlsx-CENTRIOLE-Protein_nameSymbol
Genes (18): CEP89 NIN TUBG1 ODF2 CEP44 ARMC9 NUBP1 CEP250 DZIP1 CETN1 DCTN1 CIBAR2 RAN TSKS FBF1 SPICE1 CEP152 RAB8A

Column: LABT_A_2428402_SM2670.xlsx-CENTRIOLE-Gene_names
Genes (17): DCTN1 CEP44 CIBAR2 TSKS RAN CEP152 DZIP1 CETN1 FBF1 RAB8A NUBP1 TUBG1 NIN CEP250 ARMC9 CEP89 ODF2

Column: LABT_A_2428402_SM2670.xlsx-Spermatogenesis-Protein_nameSymbol
Genes (38): CCIN SPMIP7 PSME4 HSPA2 PRSS21 ATP1A1 TSGA10 SPMAP2 SPATA19 SPATA20 OAZ3 ODF1 ACVR2A AGFG1 TPPP2 SPATA17 METTL14 SUN5 SPEM1 ADAMTS2 SEPTIN7 SHCBP1L TXNDC8 CYLC2 TDRKH LRGUK SOD1 SPATA24 ATP1A4 CABS1 SPATA18 SPATA7 CPT1B CYLC1 SPATA6 PRM1 CIMAP1A YBX3

Column: LABT_A_2428402_SM2670.xlsx-Spermatogenesis-Gene_names
Genes (30): TPPP2 CCIN SPEM1 SPATA20 SPATA19 TDRKH METTL14 SPATA6 SPATA24 GPX4 SPMAP2 ATP1A4 ATP1A1 SPATA17 PSME4 TSGA10 SPMIP7 PRSS21 SPATA18 SOD1 CPT1B TXNDC8 CABS1 CIMAP1A SHCBP1L OAZ3 SUN5 LRGUK YBX3 SPATA7

Column: LABT_A_2428402_SM2670.xlsx-Manchette-Protein_nameSymbol
Genes (7): LRGUK RANBP17 RANBP2 RSPH6A MYORG DRC9 SPMIP6

Column: LABT_A_2428402_SM2670.xlsx-Manchette-Gene_names
Genes (6): RANBP2 DRC9 LRGUK SPMIP6 RANBP17 RSPH6A

Column: LABT_A_2428402_SM2670.xlsx-Fusion_of_egg_nd_sperm-Protein_nameSymbol
Genes (17): ZPBP2 CCT3 ZPLD1 PRSS37 ADAM28 CCT8 SPACA3 ZPBP GLIPR1L1 CD9 SPA17 ADAM2 SPESP1 HSPA1L CCT2 TCP1 SPAG4

Column: LABT_A_2428402_SM2670.xlsx-Fusion_of_egg_nd_sperm-Gene_names
Genes (16): ADAM28 SPA17 CCT8 ADAM2 CCT3 ZPBP CD9 ZPBP2 TCP1 ZPLD1 HSPA1L GLIPR1L1 SPESP1 SPACA3 CCT2 SPAG4
